Paper: PMC9274498
Gene lists read by software from the paper's tables and supplementary files (Rummagene). Names were converted to human gene symbols, whatever the organism studied; row order is not kept.

Column: ijbsv18p4071s1.pdf-1-Antigens
Caption: Supplementary methods, figures and tables  Click here for additional data file
Genes (10): CCNB1 CCND1 CCNE1 CDK2 CDK4 CDK6 CENPU E2F1 GAPDH MKI67

Column: ijbsv18p4071s1.pdf-2-E3GENE
Caption: Supplementary methods, figures and tables  Click here for additional data file
Genes (28): ASB2 BARD1 BUB3 CBX4 CBX8 CDC20 DDB2 E4F1 FBXW8 FZR1 KAT2B MDM2 MIB1 MNAT1 MYLIP PCGF2 RACK1 RNF216 SKP2 SMURF1 SMURF2 STUB1 SYVN1 TRIM25 TRIM27 TTC3 UBE2D1 UBE3C
